Paper: PMC6541261
Gene lists read by software from the paper's tables and supplementary files (Rummagene). Names were converted to human gene symbols, whatever the organism studied; row order is not kept.

Column: pone.0216228.s025.xlsx-Regulator_effects_14-0-Unnamed_4
Caption: number GSE113081. Differential expression tables are in S5–S10 Data. Results from IPA are in **S11 Data**  IPA results.Results from IPA core analyses. Each sheet represents the contrasts for S1–S4 Data.(XLSX)  Click here for additional data file
Genes (17): APC, CDKN2A, EGLN3, ELAVL1, GLI1, HIF3A, IL10RA, KLF15, KLF5, NR4A3, PLG, PLIN5, RB1CC1, SHH, SMAD5, SULF2, XDH

Column: pone.0216228.s025.xlsx-Regeneration_7-0-2000-2017_QIAGEN_All_rights_reserved_DataSet_time_course_Mus_Aco_days0-7_-_2017-11-03_03_58_PM
Genes (212): ABCA1, ACE, ADAM17, ADAMTS12, ADORA2B, ADRB2, AEBP1, AGT, AHR, AKT1, ANGPT1, ANKRD1, ANPEP, APOE, ARG1, ARHGEF19, ARHGEF4, ATP2B1, AVPR1A, B4GALT1, BCL2, BIN3, BIRC5, BNC1, BRAF, BTC, C1QA, C1S, C3, CASP1, CAV1, CD36, CD44, CDH2, CDK5, CEBPB, CERS2, CFLAR, CNR2, COL1A1, CSF1, CSF3R, CTCF, CTNNB1, CX3CL1, CX3CR1, CXCL12, CXCR2, CXCR3, DAB2IP, DCN, DDIT3, DLL4, DUSP1, EGFR, EGLN2, EGR1, ELP3, EMILIN1, EPHA4, ESR1, ETS1, FGF10, FGF2, FN1, GADD45A, GAS6, GPC3, GPX1, GRN, GSK3B, HDAC6, HEXIM1, HGF, HIF1A, HPSE, HTATIP2, ICAM1, ID3, IDH2, IFNGR1, IFRD1, IGF1, IGF1R, IGFBP5, IKBKB, IL18, IL1R1, IL33, IL36R, IL4R, IL6R, INPP5F, ITGB3, JAK2, JDP2, JUN, JUNB, KCNMA1, KDR, KIF3C, KIT, KLK8, KRAS, LEP, LGALS3, LIFR, LOX, LRAT, LTB, MAP2K7, MED1, MET, MFAP2, MIA3, MIF, MMP10, MMP14, MMP2, MMP3, MMP9, MST1R, MTPN, MTR, MYB, MYF6, MYMK, NACA, NBEAL2, NDN, NEO1, NEU3, NFATC3, NFE2L2, NLRP6, NOS2, NOTCH1, NOTCH2, NR3C2, NTF3, ODC1, P2RX5, PECAM1, PENK, PER1, PLAT, PLG, POU2F3, PPP3R1, PRCP, PRKCB, PRKD2, PRKG2, PTGS1, PTN, PTPRS, RAC1, RAC2, RAMP1, RASSF5, RB1, RELA, RGMB, ROCK2, RTN4, RTN4RL1, S100B, SCARB1, SCARF1, SCNN1G, SDC4, SEMA3A, SEMA4D, SERPINB2, SERPINE2, SFRP2, SHH, SLC11A1, SLC12A2, SMAD3, SOCS3, SOD2, SPARC, SPARCL1, SPP1, SPRR3, SSPN, STAT5A, SULF2, TGFA, TGFB1, TGFB2, TGFBR1, TGFBR2, THBS1, THBS2, TIAM1, TIMP1, TIMP3, TNF, TNFRSF1A, TNFRSF1B, TOB1, TOP1MT, TRAF6, VANGL2, VEGFC, VIM, WLS, WNT10B, WNT5A, XYLT1

Column: pone.0216228.s025.xlsx-Regeneration_14-0-2000-2017_QIAGEN_All_rights_reserved_DataSet_time_course_Mus_Aco_days0-14
Genes (158): ACE, ADAM17, ADAM9, ADAMTS12, AEBP1, AGT, ANKRD1, ANPEP, ARG1, ATP2B1, AVPR1A, AXL, BIN3, BIRC5, BMP2, BTC, C1QA, CAPN3, CASP8, CAV1, CCNG1, CD44, CD82, CDH2, CERS2, CFLAR, CNN2, CX3CR1, CXCL12, CXCR3, DACT2, DCBLD2, DCN, DLL4, EGF, EGLN2, ELK3, ELP3, EMILIN1, EREG, ETS1, FGFR2, FST, GAS6, GJA1, GPC3, GPX1, GRHL3, GSN, H2AX, HBEGF, HGF, HIF1A, HMOX1, HPSE, HTATIP2, ICAM1, ID1, ID3, IDH2, IFNGR1, IGF1, IL18, IL33, IL36R, IL4R, INPP5F, ITGA1, KCNJ2, KDR, KIF3C, KLF4, KLF6, KLK8, KRAS, KRT6B, LAMC2, LGALS3, LGR6, LIMA1, LOX, LUM, MAP2K1, MET, MFAP2, MMP10, MMP14, MMP2, MMP3, MSTN, MSX2, MTPN, MYB, MYF6, MYOD1, NBEAL2, NDN, NEU3, NFE2L2, NOS1, NTF3, NTN1, ODC1, PCSK9, PECAM1, PENK, PER1, PIK3R1, PITX2, PKM, PLA2G4A, POPDC1, PPARA, PRCP, PRDM1, PRKAA2, PRKCB, PRKG2, PRNP, PTGS1, PTN, RAMP1, RASSF5, RB1, RELA, RGMB, RTN4R, RTN4RL1, SCARB1, SCARF1, SDC4, SEMA4D, SERPINE1, SERPINE2, SFRP2, SGCD, SLC25A4, SLC40A1, SLPI, SPARC, SPARCL1, SPRR3, SULF2, TGFB2, THBS1, THBS2, TIMP1, TIMP3, TNFRSF1B, TOP1MT, TRAF6, TRIM72, UCN2, ULK1, VEGFA, WIF1, WLS, WNT5A
